Paper: PMC13663528
Gene lists read by software from the paper's tables and supplementary files (Rummagene). Names were converted to human gene symbols, whatever the organism studied; row order is not kept.

Column: v1.xml-Table_7-Protein
Genes (10): IGF1, FGFR1, PDGFRB, FGFR3, HGF, KDR, FGFR2, KIT, FGFR4, PDGFRA
